Paper: PMC11078990
Gene lists read by software from the paper's tables and supplementary files (Rummagene). Names were converted to human gene symbols, whatever the organism studied; row order is not kept.

Column: 41467_2024_48066_MOESM6_ESM.xlsx-Figure6c-Figure_6_Impact_of_EN_inhibitors_on_inflammation_markers_in_senescent_cells; 41467_2024_48066_MOESM6_ESM.xlsx-Figure6c-Unnamed_9
Genes (42): MYD88, MAL, CASP1, IFI30, STAT1, IFNE, IFNAR2, STAT3, IRF2, IFIH1, IFIT3, IFITM1, IFIT2, IFITM3, IFIT1, CAV1, MNDA, JAK2, BST2, CXCL10, IRF7, TNFSF10, MX2, OAS2, IRF1, IFI16, IFITM2, ISG15, IFI6, IFNA1, IFNAR1, STAT2, MET, IRF5, EIF2AK2, ISG20, OAS1, JAK1, IFNB1, IRF3, ADAR, MX1

Column: 41467_2024_48066_MOESM6_ESM.xlsx-Figure6c-Unnamed_18; 41467_2024_48066_MOESM6_ESM.xlsx-Figure6c-Unnamed_27
Genes (51): SPP1, H1-2, HCST, TMED10, EFCAB14, VAT1, GFAP, IL33, PSMD11, SGK1, S100A4, MT1F, SERPING1, VWF, NPC2, C1QA, C1QC, DCLK1, FCGR2B, B2M, ANXA5, GSTA1, MPEG1, GNS, APOD, S100A6, LGALS3, CLU, MSN, TXNIP, ANXA3, C1QB, C3, JCHAIN, GBP2, NDRG1, FCGR2A, LITAF, GPNMB, RNF213, MGST1, PTGES3, PCSK6, LAPTM5, DERL1, HLA-G, LYZ, CTSS, EFEMP1, CLIC4, HBA1
